Source: Rummagene, which extracts columns of genes from supplementary tables. Genes are given as human symbols even where the study used another organism, and not in the table's order.

Genes (6): HSPA14, HSPA1A, HSPA9, HSPD1, HSPE1, HSPH1
Column: animals-10-00130.nxml--HSP_Family
Caption: Among these 66 DEPs, nine proteins (seven upregulated) were HSPs (**Table 1**)  Effects of mycotoxins (β-zearalenol or HT-2) on the expression of selected genes involved in the heat shock protein family (fold changes ≥1.5- or ≤0.67-fold)β-ZearalenolHSP10HSP27HSP60HSP7078 HSPA8HSPA9HSPA14HSP90HSP105

Paper: PMC7022321
